Paper: PMC12230043
Source: Rummagene, which extracts columns of genes from supplementary tables. Genes are given as human symbols even where the study used another organism, and not in the table's order.

Column: fmed-12-1580877.nxml-Table_1-Gene_name
Genes (15): CGNL1, CLDN10, CLDN14, CLDN15, F11R, GRHL3, LAMA4, LAMB2, LRP5, MAGI1, MAGI2, NOTCH1, PARD3, RHOA, TJP1

Column: Table_1.xlsx-Supplementary_Table_S1-epidermal
Genes (21): ABCA12, CDH1, CDSN, CHUK, CLDN1, CTNNA1, CTNND1, FGFR1, FGFR2, GRHL3, IRF6, KRT10, LORICRIN, MAPK8, NOTCH1, PPARD, SFN, TAF4, TGM1, TP63, TRD

Column: Table_1.xlsx-Supplementary_Table_S1-intestinal
Genes (129): AFDN, AMOT, AMOTL1, AMOTL2, CDH1, CGN, CGNL1, CLDN1, CLDN10, CLDN11, CLDN12, CLDN14, CLDN15, CLDN16, CLDN17, CLDN18, CLDN19, CLDN2, CLDN20, CLDN22, CLDN23, CLDN24, CLDN3, CLDN4, CLDN5, CLDN6, CLDN7, CLDN8, CLDN9, CTNNA1, CTNNB1, CTNND1, CXADR, DSC1, DSC2, DSC3, DSG1, DSG2, DSG3, DSG4, DSP, DST, ECM1, EMCN, F11R, F2RL2, GNA12, HNF4A, IGSF5, ITGA6, ITGB4, JAM2, JAM3, JUP, LAMA1, LAMA3, LAMA4, LAMA5, LAMB1, LAMB2, LAMC1, LAMC2, MAGI1, MAGI2, MAGI3, MARVELD2, MARVELD3, MCAM, MEP1A, MPDZ, MUC1, MUC12, MUC13, MUC15, MUC16, MUC17, MUC19, MUC2, MUC20, MUC21, MUC22, MUC3A, MUC3B, MUC4, MUC5AC, MUC5B, MUC6, MUC7, MUC8, MYL1, MYL10, MYL12A, MYL12B, MYL2, MYL3, MYL4, MYL5, MYL6, MYL6B, MYL7, MYL9, MYLK, MYO9B, OCLN, OVGP1, PALS1, PARD3, PKP1, PKP2, PKP3, PKP4, PLEC, PLEKHA7, PPL, PTGER4, PTPN2, RETNLB, RHOA, ROCK1, ROCK2, SYMPK, TCF4, TFF1, TFF2, TFF3, TJP1, TJP2, TJP3, VDR

Column: Table_1.xlsx-Supplementary_Table_S1-BBB
Genes (12): ADGRA2, CTNNB1, FZD4, LRP5, LRP6, LSR, MFSD2A, SHH, TNFRSF19, TNFRSF21, WNT7A, WNT7B

Column: Table_1.xlsx-Supplementary_Table_S1-galectins
Genes (17): CLC, GRIFIN, LGALS1, LGALS13, LGALS14, LGALS16, LGALS2, LGALS3, LGALS3BP, LGALS4, LGALS7, LGALS7B, LGALS8, LGALS9, LGALS9B, LGALS9C, LGALSL

Column: Table_3.xlsx-ci_interaction-genes
Genes (409): ABI2, ABRA, ADAM23, ADAMTS2, ADCYAP1R1, ADRA1B, AGA, AGPAT2, AJM1, ALDH1L1, ALK, ALS2, ANGPT1, ANTXR2, ANXA3, APOL1, APOL3, APOL5, ARL14, ARRDC1, ATF2, ATP10B, ATP2B1, ATP5MC3, ATP6V0E1, ATP8A1, AUTS2, BBS9, BEND4, BEST3, BMP3, BMPR2, BNIP1, BTNL8, BTNL9, C19orf12, C3orf80, CAAP1, CARF, CAVIN2, CCDC13, CCDC183, CCER1, CCNDBP1, CCNE1, CCNL1, CCT2, CD274, CD28, CDAN1, CDC37L1, CDCA7, CDIN1, CDK15, CDKAL1, CEBPA, CEBPG, CFAP299, CHCHD6, CIMIP5, CKMT1A, CLASRP, CLCA1, CLCA2, CLCA4, CLCN1, CLIC3, CLIP4, CLK4, CMKLR2, CNOT2, CNOT6L, COL23A1, CTDSPL2, CTLA4, CYBRD1, CYLC2, CYP20A1, CYTIP, DAPL1, DCN, DCUN1D4, DERA, DIPK1B, DLX1, DLX2, DPH6, DPH7, DPP7, DPYD, DPYS, DUSP1, DUSP6, DYNC1I2, E2F3, EBF1, EDF1, EGFL7, EIF3J, ELAVL2, ENTPD8, EPAS1, EPB42, EPYC, EQTN, ERMN, ERVMER34-1, EVA1A, EXOC1, FAABTP, FAM117B, FCN2, FGF5, FIP1L1, FKBP9, FLACC1, FOSL2, FOXRED2, FRAS1, FRMD5, FRS2, FSIP1, FZD7, GALNT14, GALNT5, GARS1, GASK1A, GBP1, GBP2, GBP3, GBP5, GBP6, GFM1, GFPT2, GHITM, GHRHR, GJD2, GK2, GLIS3, GNPDA2, GOLM2, GORASP2, GPM6A, GPRC5D, GREB1, GRID1, GRIN1, GRIN2B, GRIN3A, GRM6, GRXCR1, GSTK1, GSX2, GTF2E2, HAT1, HDGFL1, HEBP1, HK2, HNMT, HNRNPA3, HOXD1, HPGD, ICA1, ICA1L, ICOS, IFNA1, IFT70A, IFT70B, IL12A, INO80D, INPP5E, INSL6, IRF6, ITGA6, ITPRID1, IVD, IZUMO3, JAK2, KCNAB1, KCNF1, KCNH1, KCNMB4, KCTD15, KCTD8, KDR, KIAA2012, KIT, KITLG, KLHL25, KMT2E, KNL1, KYNU, LBH, LCLAT1, LCN10, LCN15, LCN9, LEKR1, LHFPL3, LHX3, LMO3, LMO4, LNPK, LNX1, LRIT2, LRP1B, LRRC10, LRRC8B, LRRC8D, LUM, M1AP, MAML1, MBOAT1, MDM2, MEIS2, MGAT1, MGST1, MINDY4, MLANA, MLF1, MPP4, MPV17, MRPL19, MRPL33, MTX2, MXI1, MYRFL, NAA11, NABP1, NACC2, NBEAL1, NELFB, NEURL1B, NEUROD6, NIPSNAP3A, NKX2-5, NOBOX, NOP58, NOTCH1, NRARP, NRG3, NRP2, NRSN1, NT5C3A, NTRK3, NXPH1, NXPH2, ODF2L, OR13C8, OR13D1, OR13F1, OR2A1, OR2A5, OR2A7, OR2F1, OR2F2, OR2Y1, OR6B1, ORC5, OXR1, PAEP, PAQR3, PARD3B, PAXX, PCARE, PDCD5, PDE1C, PDGFRA, PDIA3, PDIA6, PDK1, PHYKPL, PIK3C2G, PKN2, PLA2G4D, PLA2G4E, PLB1, PLBD1, POLE4, POMGNT2, POP4, PPP1CB, PPP1R17, PPP3R2, PRB1, PRDM8, PRH1, PRH2, PRKCE, PRL, PRSS1, PRSS58, PTBP2, PTPRB, PTPRO, PTPRR, PTX3, PUM3, QSOX2, RAB21, RAB3IP, RABL6, RAPGEF4, RAPH1, RASGRP1, RASL11B, RBFOX2, RBPMS, RELN, RERG, RERGL, RFX3, RIC1, RNF130, RNF145, ROCK2, RP9, RRM2, RUFY1, RWDD3, SCFD2, SCHIP1, SEMA4F, SEMA6A, SERTAD4, SGCB, SH3GLB1, SH3PXD2B, SLC1A1, SLC22A31, SLC26A5, SLC39A10, SLC66A3, SLC7A9, SMC2, SMNDC1, SNRK, SOCS5, SORCS1, SOX4, SPCS3, SPDYA, SPRED1, SPTBN5, SSR3, STARD9, STAT4, STRADB, STRC, STXBP6, SYT14, TACR1, TAS2R41, TAS2R60, TBC1D15, TBC1D9B, TCAF1, TCAIM, TDRD12, TEX15, TGM5, TGM7, THBS1, TIPARP, TLK1, TMCO5A, TMEFF2, TMEM250, TMEM62, TMEM74, TOGARAM2, TOPAZ1, TOR4A, TPH2, TRAK2, TRHDE, TRIM59, TRMT61B, TSHZ3, TSLIG3B, TTBK2, TUBB4B, TUSC1, TXNRD3, UBAC1, UBLCP1, UBR1, UQCRFS1, URI1, UROC1, USP46, UTP25, VEGFC, VPS39, VSTM2B, WDR43, WIPF1, YBX3, YPEL5, ZDBF2, ZFP2, ZFP62, ZFPM2, ZNF326, ZNF512, ZNF536, ZNF662, ZNF770, ZNF852

Column: Table_3.xlsx-ciProm_region2-genes
Genes (394): ABHD5, ABI2, ABRA, ADAM23, ADAMTS2, ADCYAP1R1, ADRA1B, AGA, AGPAT2, AJM1, ALK, ALS2, ANGPT1, ANXA3, APOL1, APOL2, AQR, ARHGDIB, ARRDC1, ATF2, ATP10B, ATP2B1, ATP6V0E1, ATP8A1, AUTS2, BBS9, BEND4, BEST3, BMP3, BMPR2, BNIP1, BTNL8, BTNL9, C19orf12, C3orf80, CAAP1, CAMSAP1, CANX, CARF, CATSPERT, CAVIN2, CCDC13, CCDC32, CCNDBP1, CCNE1, CCNL1, CCT2, CD274, CDAN1, CDC37L1, CDCA7, CDIN1, CDKAL1, CEBPA, CEBPG, CEP89, CFAP299, CHCHD6, CHIC2, CHST13, CIMIP5, CLASRP, CLCA1, CLCA2, CLCA4, CLPTM1, CNOT2, CNOT6L, COL23A1, CRHR2, CTDSPL2, CTLA4, CYBRD1, CYP20A1, DCN, DCTN6, DCUN1D4, DERA, DIPK1B, DLX1, DLX2, DOK1, DPH6, DPH7, DPP7, DPYD, DPYS, DUSP1, DUSP6, DYNC1I2, E2F3, EBF1, EDF1, EGFL7, EIF2AK4, EIF3J, ELAVL2, ENTPD2, ENTPD8, EPYC, ERVMER34-1, EXOC1, FAABTP, FAM117B, FAM131B, FGF5, FIP1L1, FKBP9, FNDC4, FOSL2, FOXRED2, FRAS1, FRMD5, FRS2, FSIP1, FZD7, GALNT5, GARS1, GASK1A, GBP1, GBP3, GBP4, GBP5, GBP7, GFM1, GFPT2, GHITM, GJD2, GNPDA2, GOLM2, GORASP2, GPM6A, GPN1, GPR176, GRID1, GRIN1, GRIN2B, GRIN3A, GRM6, GSX2, GTF2E2, GTF3C3, HAT1, HEBP1, HK2, HMOX1, HNMT, HNRNPA3, HNRNPH1, HOXD1, HOXD10, HOXD11, HOXD12, HOXD3, HOXD4, HOXD8, HOXD9, HPGD, ICA1, ICA1L, ICOS, IFT172, IFT70A, IFT70B, IL12A, INMT, INO80D, INPP5E, INSL6, IRF6, ITGA6, IVD, JAK2, KBTBD2, KCNAB1, KCNF1, KCNH1, KCNMB4, KCTD15, KCTD8, KDR, KIT, KITLG, KLHL25, KMT2E, KNL1, KYNU, LBH, LBX2, LCLAT1, LCN10, LCN12, LEKR1, LEPROTL1, LHFPL3, LHX3, LMO3, LMO4, LNPK, LOXL3, LRP1B, LRRC10, LRRC26, LRRC66, LRRC8B, LRRC8D, LUM, LXN, M1AP, MAML1, MBOAT1, MBOAT4, MCM5, MDM2, MEIS2, MGAT1, MGST1, MINDY4, MLANA, MLF1, MRPL19, MRPL33, MRPL41, MRPL53, MTX2, MXI1, MYRFL, NAA11, NABP1, NACC2, NELFB, NEURL1B, NEUROD6, NFE2L2, NIPSNAP3A, NKX2-5, NOP58, NOTCH1, NPDC1, NRARP, NRG3, NRP2, NRSN1, NT5C3A, NTRK3, NTSR2, NUDT19, NXPH1, NXPH2, ODF2L, ORC5, OXR1, PAQR3, PARD3B, PAXX, PCGF1, PDCD5, PDE1C, PDGFRA, PDIA3, PDIA6, PDK1, PHYKPL, PIEZO1, PKN2, PLA2G4E, PLBD1, PNPLA7, POLE4, POMGNT2, PPP1CB, PRDM8, PRKCE, PRSS1, PTBP2, PTGDS, PTPRB, PTPRO, PTPRR, PTX3, PUM3, QSOX2, RAB21, RAB3IP, RABL6, RAPGEF4, RAPH1, RASGRP1, RASL11B, RBFOX2, RBPMS, RELN, RERG, RERGL, RFX3, RIC1, RNF130, RNF145, RNF208, RP9, RPUSD2, RRM2, RUFY1, RWDD3, SARAF, SCFD2, SCHIP1, SEMA4F, SEMA6A, SERTAD4, SGCB, SH3GLB1, SH3PXD2B, SLC1A1, SLC22A31, SLC26A5, SLC66A3, SMC2, SMIM18, SMNDC1, SNRK, SOCS5, SORCS1, SOX4, SPATA18, SPCS3, SPRED1, SSR3, STARD9, STAT4, STPG3, STXBP6, SUMO1, SYT14, TACR1, TBC1D15, TBC1D9B, TCAF1, TCAIM, TDRD12, TGM5, THAP2, THBS1, TIPARP, TLK1, TLX2, TMEFF2, TMEM210, TMEM237, TMEM250, TMEM62, TMEM74, TOGARAM2, TOR4A, TPH2, TPRN, TRAF2, TRAK2, TRIM59, TRIM69, TRMT61B, TSHZ3, TSLIG3B, TSPAN8, TTBK2, TUBB4B, TUSC1, TXNRD3, UBAC1, UBLCP1, UBR1, UQCRFS1, UROC1, USP46, UTP25, VEGFC, VPS39, VSTM2B, WDR43, WIPF1, YBX3, YPEL5, ZDBF2, ZFP2, ZFP62, ZFPM2, ZNF326, ZNF512, ZNF536, ZNF662, ZNF770, ZNF852, ZSCAN29, ZYX
